Paper: PMC10833539
Source: Rummagene, which extracts columns of genes from supplementary tables. Genes are given as human symbols even where the study used another organism, and not in the table's order.

Column: pcbi.1011816.s014.xls-Values_for_Fig_4D_left-TF
Genes (184): E2F7 HSF1 TFAP4 SPDEF TGIF2 TGIF1 RFX1 MYEF2 HOXB3 GTF2I TFEB TP73 RUNX1 E2F2 USF1 GMEB2 GFI1 IKZF3 BACH1 REL HSF2 TCF7L2 ZNF740 HOXB4 ZBTB33 RFX3 STAT1 IRF2 MNT SP4 GCM1 ESRRA CREB3L2 TFE3 PRDM1 BBX RBPJ HBP1 HMGA1 HIF1A NR2C2 ZNF232 HSF4 TCF12 ELK1 MGA CDC5L SP3 ETV5 PPARA ZNF350 NFKB2 ARID3A NR2F6 KLF12 FOXJ3 LEF1 MEF2A MLX RREB1 HINFP YY1 NFIL3 STAT5A TBP NKX3-1 MAX ATF1 RUNX3 IKZF1 HERPUD1 LMO2 RUNX2 ELF1 TFAP2E NR3C1 SREBF1 VDR MYBL2 STAT6 EGR2 ELF2 ATF2 IRF7 BHLHA15 RELA CREB3 SMAD3 TP53 BHLHE41 ZBTB49 POU2F2 ZBTB7A FOXK1 ETV7 IRF3 REST RXRA MAFF ETV3 EBF1 SP1 NFKB1 FOXM1 IRF1 TCF3 E2F8 ATF7 MTF1 EGR3 MZF1 MYB ELK3 E2F3 HOMEZ ZEB1 FLI1 RFX2 RFX7 NRF1 IRF8 DBP FOXO3 TFCP2 NFIC GRHL1 ELF3 BMAL1 LHX3 KLF13 POU6F1 E2F1 PLAGL1 RXRB AHR PKNOX1 ESR1 ZNF281 KLF16 NFYA ZBTB18 ERF IKZF2 ESR2 POU2F1 ZNF143 ATF6 SOX5 MIXL1 CTCF MEF2D CEBPA ETS1 TEF RARA NR4A2 MYC HOXB2 CEBPG SREBF2 EWSR1 NFE2L1 IRF4 ZNF524 CCDC6 E4F1 SPI1 ARNT ARID5A PATZ1 GABPA MAFK ATF3 NFAT5 MYBL1 TCF4 ITGB2 ELK4 XBP1 ATF4 E2F4 HLX TFEC PRDM4

Column: pcbi.1011816.s014.xls-Values_for_Fig_4D_center-TF
Genes (147): ZNF232 E2F2 NR3C2 PRDM4 NR4A2 IKZF3 RELA MEF2A USF1 POU6F1 IRF1 RUNX2 NKX3-1 AHR PKNOX1 MYBL2 TFCP2 MAFK NR2F6 ARID5A ITGB2 BHLHE41 NFE2L1 E2F3 SP4 MLX ATF3 DBP E2F8 ELF2 ZFX MTF1 HIF1A RFX5 STAT6 TGIF2 ARID3A SMAD4 ZBTB33 TCF12 HSF4 PLAGL1 NFAT5 EGR3 LHX3 ELF3 ZNF350 NFIL3 SPDEF ATF4 NFATC1 FOXO3 ZNF143 E4F1 TCF7L2 NRF1 CREB3L2 NFKB2 ZBTB16 HSF2 RFX3 ZNF281 MYC STAT1 PPARA IRF9 ZEB1 NFKB1 HBP1 HERPUD1 IRF8 CTCF MAFF SP3 MYB RFX7 GFI1 SMAD3 NR3C1 STAT5A ETS1 TFE3 RUNX1 HOXB4 YY1 EBF1 ETV3 IRF2 TGIF1 E2F7 HINFP GABPA REL XBP1 ESR1 SOX5 GMEB2 TFAP4 RFX2 KLF12 RUNX3 E2F1 CREB3 BBX LMO2 PATZ1 HOXB2 ELK4 FOXM1 CEBPG IKZF1 IRF4 ETV7 MIXL1 RREB1 ATF6 ATF1 MYBL1 ELF1 BACH1 VDR CCDC6 BMAL1 ZBTB18 BACH2 FLI1 ATF2 ERF HSF1 HOMEZ TP73 RARA FOXK1 LEF1 HLX MAX PRDM1 MEF2D FOXO4 BHLHA15 KLF16 IKZF2 EGR2 CUX1 FOXJ3 ELK3 HMGA1

Column: pcbi.1011816.s014.xls-Values_for_Fig_4D_right-TF
Genes (186): GTF2I TFAP2E LMO2 USF1 ITGB2 IRF1 YY1 PRDM4 TGIF1 NR2C2 MZF1 MGA IRF8 CREB3 HLX EGR3 MEF2D RFX7 GRHL1 ELK4 RUNX3 CDC5L MYB NFE2L1 ETS1 HOXB4 PPARA SREBF2 REL SP4 SP100 MEF2A E2F8 HBP1 GMEB2 NR4A2 NFKB1 LHX3 NRF1 TFEC ZNF143 MYBL2 VDR STAT5A RARA ARNT ESR1 RXRA POU6F1 SOX5 POU2F2 RREB1 ELF1 ATF4 BHLHA15 SMAD3 LEF1 RFX1 TBX19 E2F2 ZNF524 ZEB1 HOXB2 EWSR1 BMAL1 PRDM1 NFYA MIXL1 CTCF MLX ELK3 TCF12 FLI1 TBP NR2F6 MYC ZBTB49 ARID5A ZBTB7A HSF1 ERF HINFP TEF HSF2 NKX3-1 TP73 CCDC6 KLF16 E2F1 IRF4 NR3C1 RBPJ MTF1 ZNF350 NFIC ATF1 MAX HOMEZ ETV5 STAT6 HOXB3 NFKB2 CEBPA RUNX1 E4F1 HIF1A TFE3 SP3 KLF12 IKZF3 POU2F1 CREB3L2 ZBTB33 E2F3 FOXO3 ATF6 PATZ1 GABPA TP53 ETV7 PKNOX1 TFEB GFI1 EGR2 EBF1 FOXJ3 IKZF2 REST HERPUD1 STAT1 SREBF1 TGIF2 ZNF740 BBX IRF3 FOXM1 NFIL3 E2F7 HMGA1 ESRRA SPDEF RFX2 ATF2 TCF3 ATF3 E2F4 CEBPG IRF7 MYEF2 AHR MAFK RFX3 KLF13 ELK1 TFCP2 TCF7L2 TFAP4 IKZF1 IRF2 BHLHE41 ZNF281 SP1 PLAGL1 MAFF ELF2 ETV3 GCM1 RELA ZNF232 ZBTB18 BACH1 HSF4 RUNX2 FOXK1 MNT SPI1 DBP NFAT5 XBP1 ARID3A ELF3 ESR2 ATF7 MYBL1 TCF4 RXRB
